Paper: PMC8467693
Gene lists read by software from the paper's tables and supplementary files (Rummagene). Names were converted to human gene symbols, whatever the organism studied; row order is not kept.

Column: ijms-22-09970.nxml--Genes
Caption: models in the literature [27,28,29,30,31,32], using the mRNA expression data from the CPTAC dataset (**Table 6**)  Overview of the significant genes and proteins and the linear regression machine learning models. (A) List of the top six significant features from RNA sequencing and proteomics from TCGA Legacy datasets. (B) Model 1: An overview of the features used for the Mechanistic WNT pathway model. Models 2 and 3: An overview of the features used for the canonical WNT pathway, from CPTAC RNA and proteomics datasets, respectively. The number of features used and associated RMSE for each model is listed in the first column. “RMSE” = root mean squared error. Significant features are highlighted in blueDVL3PRKCAFeaturesAPCDKK3CTBP1
Genes (59): NLK CXXC4 VANGL2 PLCB3 WNT6 MAPK8 NFATC4 SFRP1 GPC4 FRAT1 NOTUM RHOA PLCB1 DKK4 SOX17 WNT10A LRP1 CTNNBIP1 NKD2 DAAM1 DVL3 WNT3A ROCK2 CSNK1A1L PRICKLE2 CSNK2A1 FZD7 CER1 CAMK2B PRKCB GSK3B WNT2 PRKCA FZD5 CAMK2D SFRP2 ROR2 FZD8 DKK2 MAPK10 SERPINF1 SENP2 TCF7L1 WIF1 WNT2B WNT16 PPP3CA NKD1 DKK1 PLCB2 FZD1 WNT1 WNT4 CSNK2A3 MYC CSNK1A1 PRICKLE1 LEF1 WNT3

Column: ijms-22-09970.nxml--A_Top_Six_Prognostic_Genes_and_Proteins
Genes (28): CSNK1A1 DVL3 CER1 DKK2 GSK3B CTNNB1 SOX17 DVL2 WNT6 LRP1 CSNK2A1 NKD1 RAC1 SFRP1 PLCB4 LRP6 FZD5 WNT3 NOTUM CTBP2 TCF7L1 PRKCA AXIN1 VANGL2 SFRP2 GPC4 WNT11 ROCK2

Column: ijms-22-09970.nxml--Features
Genes (5): DVL3 APC CTBP1 DKK3 PRKCA
